Paper: PMC10580627
Gene lists read by software from the paper's tables and supplementary files (Rummagene). Names were converted to human gene symbols, whatever the organism studied; row order is not kept.

Column: 12967_2023_Article_4576.nxml--Top_pick
Caption: select a top candidate for their designated modules and produce a 'prioritization report' (Table **2**)  List of A37 modules undergoing prioritizationALAS2WNK1HMBSMSI2HBDSLC2A1PBX1KLF1BRD4LGALS3SPTB
Genes (11): ALAS2, BRD4, HBD, HMBS, KLF1, LGALS3, MSI2, PBX1, SLC2A1, SPTB, WNK1

Column: 12967_2023_4576_MOESM1_ESM.xlsx-M9_2_Step_1_-_Selecting_a_modul-Genes; 12967_2023_4576_MOESM1_ESM.xlsx-M9_2_-_Step_4_1_-_Prioritizing-Gene_symbol; 12967_2023_4576_MOESM1_ESM.xlsx-M9_2_-_Step_4_1_-_Prioritizing-Gene_symbol_1; 12967_2023_4576_MOESM1_ESM.xlsx-M9_2_-_Step_4_2_-_Prioritizing-Gene_symbol
Caption: The numerical and textual outputs generated by the models are available in Additional File **1**  Additional file 1: Is a spreadsheet including numerical and textual outputs generated by the models and data transformations operated for module M9.2
Genes (27): ALAS2, BCL2L1, BPGM, CA1, EPB42, FECH, GMPR, GPR146, GYPB, GYPE, KRT1, MARCHF8, NFIX, OR2W3, OSBP2, PLEK2, SELENBP1, SLC14A1, SLC4A1, SNCA, TENT5C, TMCC2, TMOD1, TNS1, TRIM10, TUBB2A, XK

Column: 12967_2023_4576_MOESM1_ESM.xlsx-M9_2_Step_3_1_-_Scoring_LLMs_o-Genes; 12967_2023_4576_MOESM1_ESM.xlsx-M9_2_Step_3_2_-_Scoring_Format-Gene_symbol
Genes (28): ALAS2, BCL2L1, BPGM, CA1, EPB42, FECH, GMPR, GPR146, GYPB, GYPE, IFIT1B, KRT1, MARCHF8, NFIX, OR2W3, OSBP2, PLEK2, SELENBP1, SLC14A1, SLC4A1, SNCA, TENT5C, TMCC2, TMOD1, TNS1, TRIM10, TUBB2A, XK

Column: 12967_2023_4576_MOESM1_ESM.xlsx-M9_2_-_Step_4_3_-_Prioritizing-Gene_symbol; 12967_2023_4576_MOESM1_ESM.xlsx-M9_2_-_Step_5_-_Fact-checking_s-Gene_symbol
Genes (5): ALAS2, BCL2L1, CA1, FECH, SLC4A1
